Paper: PMC7543950 (part 2 of 3)
Source: Rummagene, which extracts columns of genes from supplementary tables. Genes are given as human symbols even where the study used another organism, and not in the table's order.

Column: mmc2.xlsx-S11_COV_PTenrich-Relevant_to_Figure_7A
Caption: Supplementary File (Excel)
Genes (1416): AAMP, AASDHPPT, ABCC4, ABCC6, ABCD3, ABCD4, ABCE1, ABCF3, ABHD14A, ABL1, ABLIM3, ACAA1, ACAA2, ACADM, ACADSB, ACAT1, ACMSD, ACO2, ACP1, ACSM2A, ACSS2, ACTN4, ACTR10, ACTR1B, ADD3, AEBP2, AFG3L2, AFTPH, AGO2, AGPAT1, AGPAT2, AGT, AHCY, AIDA, AJUBA, AK2, AK4, AKAP19, AKR1C1, AKR7A3, AKT1, ALAD, ALB, ALDH1A1, ALDH1B1, ALDH1L1, ALDH6A1, ALDH9A1, ALDOB, ALG3, ALG5, ALPK2, ALPL, AMOTL1, ANAPC10, ANAPC11, ANAPC15, ANG, ANGPTL3, ANK3, ANKFY1, ANKRD52, ANP32B, ANPEP, ANTKMT, ANXA2, ANXA4, ANXA5, AP1G1, AP1S1, AP2A1, AP2M1, AP2S1, AP3S1, APBB1, APBB2, APEX1, APEX2, APMAP, APOBEC3F, APOE, APOOL, APPL1, APRT, AQP11, ARF4, ARF6, ARFIP1, ARFIP2, ARHGAP26, ARHGAP42, ARHGEF28, ARID1A, ARID4A, ARID5A, ARL1, ARL16, ARL2BP, ARL8A, ARMCX4, ARPC1A, ARSA, ARSL, ARVCF, ASB9, ASCC1, ASF1A, ASL, ASPHD1, ATOX1, ATP5F1A, ATP5F1B, ATP5F1C, ATP5F1D, ATP5MC1, ATP5MC3, ATP5MG, ATP5PB, ATP5PF, ATP5PO, ATP6V0E2, ATPAF2, ATR, AURKAIP1, B4GALT7, BANF1, BBS7, BCAS2, BCAT2, BCKDHB, BCKDK, BCL2L13, BCL7B, BEND5, BEND7, BEX3, BHMT2, BIN1, BKGD, BLOC1S2, BLOC1S3, BLVRA, BNIP3, BOLA3, BOP1, BPHL, BRD3OS, BRMS1, BRPF3, BSPRY, BTN3A2, C12orf57, C15orf40, C1GALT1, C1QBP, C1QTNF12, C2orf76, C3orf85, CADM4, CALCOCO2, CALD1, CAP2, CAPZA2, CARD10, CAVIN3, CBX6, CC2D2A, CCDC106, CCDC107, CCDC122, CCDC124, CCDC125, CCDC24, CCDC59, CCNB1, CCNY, CCT3, CCT4, CCT5, CCT7, CD24, CD320, CDC123, CDH16, CDH2, CDH6, CDHR5, CDIP1, CDK2AP2, CDK5, CDK7, CDK9, CDKN2C, CEBPZOS, CENPV, CENPX, CEP44, CERS2, CERT1, CETN2, CFAP20DC, CFAP36, CFAP90, CFDP1, CFI, CFL1, CFL2, CHCHD1, CHIC2, CHL1, CHMP2A, CHST12, CHUK, CIAO2B, CIB2, CIDEB, CIMAP1B, CISD3, CKS2, CLBA1, CLCF1, CLDN4, CLEC18B, CLIC1, CLIC4, CLK3, CLN5, CLNS1A, CLPP, CLPX, CLTA, CLTB, CMC2, CMTM3, CNIH4, CNPPD1, CNPY2, CNPY3, COA3, COA4, COA6, COASY, COBL, COL4A1, COL4A2, COMMD1, COMMD3, COMMD8, COMMD9, COMTD1, COPE, COPRS, COPZ2, COX20, COX4I1, COX5B, COX6A1, COX6C, COX7A1, COX7A2, COX7B, COX7C, COXFA4, CPT2, CPTP, CPVL, CREB3, CRIP3, CRYAB, CSNK2A2, CSNK2B, CSRP2, CST3, CTBP1, CTBS, CTNS, CUEDC1, CUL5, CUTA, CUX1, CWC27, CYB5A, CYB5R3, CYB5R4, CYC1, CYCS, CYREN, CYS1, DAB2, DAD1, DAGLB, DAPK3, DBI, DCAF7, DCDC2, DCP1A, DCTN1, DCTN3, DCTN6, DCTPP1, DCUN1D5, DDAH1, DDB1, DDC, DDT, DDX1, DDX10, DDX27, DDX39A, DDX54, DDX56, DECR1, DECR2, DENND5B, DERL2, DHFR, DHRS7B, DHX9, DLC1, DLD, DMRTA1, DMTN, DNAAF11, DNAAF2, DNAAF4, DNAAF5, DNAH5, DNAJB11, DNAJB5, DNAJB9, DNAJC13, DNAJC16, DNAJC19, DNAJC24, DNAJC8, DNAL4, DNALI1, DNM2, DNPH1, DPCD, DPEP1, DPF2, DPP4, DPY30, DPYS, DR1, DRAP1, DRG1, DRG2, DUSP14, DUT, DYNLT2B, DZANK1, EBNA1BP2, EBP, ECH1, ECHDC1, ECHDC2, ECHS1, ECI1, ECI2, EEF1A1, EEF2, EFCAB11, EFHB, EFR3A, EGFL7, EHHADH, EIF1AX, EIF2AK2, EIF2S1, EIF2S3, EIF3B, EIF3D, EIF3G, EIF3K, EIF4B, EIF4EBP1, EIF4EBP2, EIF4G1, EIF5A, ELK4, ELP5, EMC10, EMC9, EMG1, EMP3, ENAH, ENO1, ENOPH1, ENPEP, EPB41L4A, EPHA7, EPHX2, EPOR, ERAL1, ERCC1, ERFE, ERH, ERICH5, ERLIN1, ERLN, ESRRG, ETAA1, ETF1, ETFA, ETFB, ETV5, EXOC3L4, EXOSC1, EXOSC6, EXOSC7, EXOSC8, EZH1, EZR, F10, F12, FABP3, FAM131C, FAM13A, FAM162A, FAM228B, FAM229B, FAM241B, FAM50B, FAM89B, FARSB, FASTK, FAT1, FAU, FBLN5, FBXL15, FBXL5, FBXO25, FBXO7, FCRLB, FDFT1, FDPS, FDX1, FEM1B, FERMT2, FGFR4, FGGY, FHIT, FHL1, FHL2, FILIP1L, FIZ1, FKBP11, FKBP1A, FKBP3, FKBP8, FLNB, FLNC, FMC1, FMO1, FRG1, FRMD3, FRMD4B, FTCD, FTL, FTSJ3, FUNDC1, FUOM, FXYD2, GABARAPL1, GADD45A, GALK1, GALM, GALNT18, GAPDH, GAPVD1, GAS2L3, GATAD2A, GCHFR, GCSH, GDAP1, GDI1, GEMIN6, GEMIN7, GET3, GFER, GGH, GGT1, GHITM, GIPC1, GIT1, GJB1, GJB2, GLIS3, GLO1, GLOD4, GLRX2, GLRX3, GLYAT, GLYCTK, GMFB, GMPR, GNAI3, GNG12, GNL3, GNPTG, GOLGA3, GOLIM4, GOLT1A, GORASP2, GOSR1, GOT1, GPALPP1, GPATCH4, GPC4, GPD1, GPR155, GPR35, GPS1, GPX3, GPX4, GRIPAP1, GRSF1, GSPT2, GSR, GSS, GSTA1, GTF2A2, GTF2F2, GTF3C6, GTPBP8, GUCY1A1, H2AC8, HADHA, HAGH, HARS1, HDDC2, HDGFL2, HDIP1, HEATR5B, HGD, HGS, HHLA2, HIBADH, HIBCH, HIGD2A, HINT1, HMG20B, HMGCL, HNMT, HNRNPAB, HNRNPF, HNRNPR, HOXA5, HOXB8, HOXC9, HPD, HPN, HPS1, HRAS, HSBP1, HSBP1L1, HSD11B1L, HSD17B10, HSD17B11, HSPB2, HSPE1, HTATSF1, HUNK, HYAL1, IARS1, ICMT, IDH2, IDH3G, IDNK, IFI27L1, IFIT5, IFNAR2, IFNGR2, IFT43, IFT52, IFT54, IFTAP, IGFBP4, IGFBP7, IKZF5, IL15, IL18, IL6ST, ILF2, ILRUN, IMMT, IMPA2, IMPDH2, INPP5F, INTS14, IP6K2, IQGAP2, IRAK1, ISCU, ISG20, ITFG1, ITGA6, ITGB3BP, ITGB5, ITM2B, JAK2, JMJD1C, JOSD2, KANK1, KCNMB4, KCTD1, KCTD17, KCTD2, KCTD3, KCTD6, KDELR1, KDELR2, KDF1, KDM1A, KHDRBS1, KHNYN, KIF12, KIF3A, KIF3C, KIFAP3, KLF6, KLF9, KLHDC9, KLHL18, KLHL23, KPNA2, KPNA6, KTI12, KYAT3, LACTB2, LAMA5, LAMC1, LAMP2, LAMTOR5, LAP3, LAPTM4B, LARGE2, LARS2, LBR, LCA5, LDAF1, LDHB, LEPROT, LGALS2, LGALS3BP, LLPH, LMBRD1, LMCD1, LMF1, LMNA, LPCAT1, LRCH1, LRP12, LRP2, LRRC40, LRRC42, LRRC45, LRRC57, LRRC58, LRRC59, LRRC75B, LSM1, LSM14A, LSM2, LSM3, LSM4, LSM5, LSM7, LTBR, LYPLA1, LYRM2, LZTFL1, MACROD1, MAD2L1, MAEA, MAGOH, MALSU1, MAOA, MAP2K2, MAP2K4, MAP3K1, MAP4K5, MAP7D1, MAPK13, MAZ, MB21D2, MBNL2, MCAT, MCOLN3, MCRS1, MCTS1, MDH1, MDH2, MDK, MECP2, MECR, MED31, METRN, METTL15, METTL27, METTL5, MFSD12, MGMT, MICAL3, MICOS13, MICU1, MIEF2, MIMS1, MISP, MLF2, MMAB, MMADHC, MMD, MMP24, MORN4, MPLKIP, MPST, MRGBP, MRPL10, MRPL11, MRPL12, MRPL13, MRPL15, MRPL16, MRPL2, MRPL21, MRPL22, MRPL23, MRPL27, MRPL28, MRPL34, MRPL35, MRPL4, MRPL40, MRPL42, MRPL46, MRPL48, MRPL50, MRPL51, MRPL52, MRPL54, MRPS12, MRPS15, MRPS17, MRPS18B, MRPS2, MRPS23, MRPS28, MRPS33, MRPS34, MRPS35, MRPS7, MSH3, MSRA, MSRB1, MST1, MTCH2, MTIF3, MTLN, MTMR10, MTMR11, MTMR12, MTX2, MUC12, MXD4, MXI1, MYCBP, MYDGF, MYG1, MYL12B, MYL3, MYL5, MYL6B, MYL9, MYLK, MZT1, NAA10, NAA20, NACA, NADK2, NAP1L4, NAXD, NAXE, NBR1, NCS1, NDST1, NDUFA10, NDUFA11, NDUFA12, NDUFA6, NDUFA8, NDUFA9, NDUFAB1, NDUFAF3, NDUFAF4, NDUFAF6, NDUFAF8, NDUFB10, NDUFB2, NDUFB3, NDUFB8, NDUFB9, NDUFC2, NDUFS1, NDUFS2, NDUFS4, NDUFS5, NDUFS6, NDUFS7, NDUFS8, NDUFV2, NDUFV3, NEDD8, NELFB, NEU1, NFE2L1, NFKBIE, NFU1, NHP2, NHS, NIFK, NINL, NIP7, NIPSNAP2, NKTR, NLGN1, NLK, NME1, NOL11, NOL7, NONO, NOP53, NOX4, NPB, NPDC1, NPLOC4, NPM1, NPM2, NQO2, NR6A1, NRBF2, NRG1, NSD2, NT5C3B, NT5E, NTAN1, NUBPL, NUDC, NUDT12, NUDT18, NUDT21, NUDT5, NUDT6, NUP35, NUP42, NUTF2, NXNL2, OAF, OCIAD2, ODC1, OGFOD2, OGFR, OGG1, ORC2, ORMDL2, OSBPL9, OSTC, OXLD1, PA2G4, PACSIN3, PAFAH1B2, PAFAH1B3, PAICS, PAIP1, PAK1, PALLD, PAN3, PARK7, PARP2, PCSK1N, PCYOX1, PCYT2, PDCD10, PDCD2, PDGFB, PDHA1, PDLIM5, PDRG1, PDS5B, PDZD8, PDZK1IP1, PEPD, PET100, PEX5, PFDN2, PFDN4, PFDN6, PFKFB2, PGM3, PGRMC2, PHB1, PHB2, PHC2, PHYHD1, PI4KB, PIERCE1, PIGK, PIGP, PIN1, PIN4, PISD, PKIG, PLCB4, PLCXD2, PLEKHA5, PLEKHA6, PLEKHB2, PLIN2, POLD2, POLDIP2, POLR1H, POLR2I, POLR3E, POLR3H, POLR3K, POMGNT1, POMP, POMT1, POMT2, POP4, POP5, POP7, PPA1, PPIA, PPIE, PPIP5K2, PPP1CA, PPP1R13B, PPP1R35, PPP2R5B, PPP6R1, PRAF2, PRAP1, PRDX1, PRDX3, PRDX4, PRDX5, PRELID1, PRKAA1, PRKAG1, PROCR, PROS1, PROSER2, PRPS1, PRR5, PRRC1, PRSS23, PRUNE2, PSAT1, PSENEN, PSIP1, PSMA2, PSMA3, PSMA4, PSMA5, PSMA7, PSMB1, PSMB2, PSMB3, PSMB4, PSMB5, PSMB6, PSMB7, PSMB8, PSMB9, PSMC3, PSMC4, PSMC5, PSMC6, PSMD11, PSMD2, PSMD4, PSMD8, PSTK, PTPMT1, PTPN11, PTPN4, PTPRK, PTRHD1, PTTG1, PUF60, PUS7, QPRT, QRSL1, R3HCC1, RAB1B, RAB32, RAB3GAP2, RAB42, RAB4A, RAB8A, RABGGTB, RABL3, RACK1, RAD21, RALY, RAN, RANBP1, RAP2C, RBM10, RBM22, RBM3, RBM42, RBPMS, RCBTB1, RCHY1, RCN2, RDH13, RETSAT, RGS14, RHBDD2, RHBDD3, RHOC, RHOF, RHOU, RIDA, RILPL2, RNF11, RNF13, RNF167, RPA1, RPF2, RPGRIP1L, RPL10, RPL10A, RPL11, RPL13, RPL15, RPL18, RPL19, RPL24, RPL26, RPL26L1, RPL27, RPL29, RPL3, RPL30, RPL35, RPL5, RPL6, RPL7, RPL7A, RPL8, RPP25L, RPP30, RPS10, RPS13, RPS14, RPS15A, RPS16, RPS18, RPS25, RPS3, RPS3A, RPS4X, RPS5, RPS6, RPS7, RPSA, RRAGA, RRAS, RRAS2, RRP15, RTRAF, RUFY3, RUNDC3B, RUSC1, RWDD1, RWDD2B, RWDD4, S100A13, S100A16, SAE1, SAMD5, SBSPON, SCAMP3, SCAMP4, SCOC, SCP2, SDHA, SDHB, SDHD, SDR39U1, SEC11A, SEC13, SEC22A, SEC61A1, SELENOT, SEM1, SENP2, SEPHS2, SERF2, SERINC1, SERINC2, SERP2, SERPINB6, SERPINE2, SESN3, SETD2, SETD9, SF3A3, SF3B1, SF3B4, SF3B6, SFT2D1, SFXN2, SFXN4, SGCB, SGMS2, SH3BGRL, SH3D19, SH3RF2, SHISA4, SHMT1, SIGMAR1, SLC13A3, SLC16A9, SLC17A3, SLC17A5, SLC22A17, SLC22A5, SLC25A11, SLC25A3, SLC25A30, SLC25A4, SLC25A43, SLC25A5, SLC27A2, SLC27A4, SLC27A5, SLC30A2, SLC31A1, SLC34A2, SLC35A4, SLC35D2, SLC36A1, SLC39A14, SLC39A3, SLC39A4, SLC41A1, SLC44A3, SLC47A2, SLC48A1, SLC51B, SLC5A10, SLC5A8, SLC67A1, SLC75A1, SLC7A9, SLC9A6, SLCO4C1, SLIRP, SMARCA1, SMARCB1, SMARCD1, SMIM14, SMIM32, SMPDL3A, SNAPC5, SNRNP70, SNRPA1, SNRPB, SNRPC, SNRPD1, SNRPE, SNRPN, SNX16, SNX7, SOCS4, SOCS7, SOD1, SORBS1, SPACA9, SPATA20, SPINT2, SPNS2, SPON2, SPRYD4, SPTLC1, SPTY2D1, SRP72, SRPRB, SS18L2, SSB, STAG3, STAM, STAMBP, STAP2, STAT1, STK33, STK36, STOML2, STRAP, STUB1, STX12, STX16, SUB1, SULT1C4, SUMO1, SUMO2, SVBP, SWSAP1, SYNCRIP, SYNE1, SYNJ2BP, SZRD1, TACO1, TAF11, TAF2, TAF6, TAF7, TAF9, TAGLN3, TBC1D12, TBC1D17, TBCB, TBL3, TEDC1, TEN1, TFAM, TFB2M, TFDP1, TFDP2, THEM4, THEM6, TICAM1, TIGD2, TIMM10, TIMM13, TIMM17A, TIMM22, TIMM8B, TIMP1, TINAG, TINF2, TIPRL, TLCD1, TLK2, TLNRD1, TMED1, TMED2, TMED3, TMEM123, TMEM126B, TMEM139, TMEM147, TMEM170A, TMEM176B, TMEM178B, TMEM192, TMEM200A, TMEM208, TMEM218, TMEM242, TMEM256, TMEM41B, TMEM43, TMEM54, TMEM82, TMEM98, TMX1, TNFRSF1A, TNFRSF21, TNPO1, TOGARAM1, TOLLIP, TOMM20, TOMM22, TOMM40, TP53RK, TPCN2, TPD52L1, TPD52L2, TPGS2, TPM1, TPRA1, TRABD, TRAK2, TRAM1, TRAPPC1, TRAPPC4, TRIAP1, TRIM33, TRIM65, TRIP6, TRIT1, TRMT10C, TRMU, TRNAU1AP, TSEN34, TSFM, TSG101, TSPAN1, TSPAN12, TSPAN4, TSSC4, TTC39A, TTC39B, TTI2, TTLL12, TUBB, TUBB2A, TUBG1, TUBG2, TWF2, TXNDC9, TXNL4A, TXNRD2, TYMS, TYW2, TYW3, U2AF2, UBAP1L, UBE2J2, UBE2S, UBE2W, UBL5, UBQLN2, UBR7, UBXN7, UFSP2, UGT3A1, UQCC5, UQCR10, UQCR11, UQCRB, UQCRC2, UQCRFS1, UQCRH, UQCRQ, USH1C, USO1, USP28, UTP20, UTP23, UTP25, UTP4, VAV3, VBP1, VDAC1, VDAC3, VEZT, VIM, VMA21, VNN1, VPS37A, VPS39, VPS4A, VPS8, VRK1, VTI1B, WASF2, WBP4, WDFY3, WDR13, WDR3, WDR47, WDR54, WDR72, WDR76, WEE1, WRAP73, XPO5, XPO7, XRN2, YARS2, YDJC, YES1, YIPF5, YPEL5, YTHDF2, YTHDF3, YWHAQ, ZC3H15, ZDHHC4, ZDHHC9, ZFAND2B, ZFTA, ZFX, ZFYVE21, ZMPSTE24, ZNF219, ZNF250, ZNF264, ZNF275, ZNF3, ZNF318, ZNF350, ZNF362, ZNF407, ZNF462, ZNF487, ZNF524, ZNF593, ZNF688, ZNF768, ZNF770, ZNHIT2, ZNRD2, ZSCAN2, ZSCAN31, ZWINT, ZXDC, ZZEF1

Column: mmc2.xlsx-S11_COV_PTenrich-Unnamed_1
Caption: Supplementary File (Excel)
Genes (1478): A1CF, A4GALT, ABCB1, ABCC3, ABCC6, ABCD4, ABCE1, ABHD11, ABHD14A, ABHD17A, ABHD6, ABRACL, ACAA1, ACADSB, ACAT1, ACAT2, ACD, ACE2, ACO1, ACOT13, ACP1, ACP2, ACP5, ACSF2, ACSM2A, ACSM2B, ACSM3, ACSS2, ACTN4, ACTR10, ACVR2B, ACYP2, ADAT1, ADISSP, ADM2, AFTPH, AGBL5, AGO2, AGPAT3, AGPS, AHCTF1, AIDA, AIFM1, AIMP2, AJAP1, AK2, AKAP12, AKR1C3, AKR7A2, AKT1, ALB, ALDH1L1, ALDH3A2, ALDH4A1, ALDH8A1, AMBP, AMN, ANAPC11, ANGEL2, ANK2, ANKRD27, ANKRD33B, ANKRD40, ANKRD52, ANO8, ANTKMT, ANXA2, ANXA5, AOPEP, AP2S1, AP4M1, APEX1, APOM, APOO, APRT, AQP1, AQP7, AQR, ARF3, ARF4, ARHGAP29, ARHGAP42, ARHGEF28, ARHGEF5, ARID1A, ARID4A, ARID5B, ARL1, ARL2BP, ARL3, ARMCX6, ARMH3, ARSJ, ASRGL1, ATAD3A, ATG10, ATG13, ATP1A1, ATP5F1A, ATP5F1B, ATP5F1C, ATP5F1D, ATP5MC1, ATP5MC3, ATP5MF, ATP5MJ, ATP5MK, ATP5PB, ATP5PF, ATP5PO, ATP6V0A1, ATP6V1D, ATPAF2, ATXN2, AURKAIP1, AVEN, B3GALNT1, B3GAT3, B4GALT5, B9D2, BABAM1, BAG5, BANF1, BAX, BBOX1, BBS7, BCAR1, BCL2L2, BCL7C, BCS1L, BDH2, BEND7, BEX2, BHMT, BICC1, BICDL1, BIK, BKGD, BLMH, BLOC1S1, BLOC1S2, BLOC1S3, BLTP2, BLVRA, BMP2K, BNIP3, BNIP3L, BOP1, BPNT2, BRCC3, BRD3OS, BRPF1, BSPRY, C15orf40, C17orf75, C19orf12, C19orf33, C1QBP, C1orf115, C2orf81, C3, C3orf52, C8orf33, CALD1, CALM3, CAMK1, CAMKMT, CAMLG, CANX, CAPRIN1, CAPZB, CARMIL1, CARS2, CASKIN2, CAT, CAV2, CBLL1, CBR1, CBR4, CC2D2A, CCDC107, CCDC125, CCDC198, CCDC25, CCDC51, CCDC85C, CCDC92, CCNB1, CCNC, CCNG1, CCPG1, CCT3, CCT4, CCT5, CCT6A, CCT7, CD151, CD164, CD276, CD320, CD63, CDC123, CDC16, CDHR2, CDK16, CDK18, CENPT, CEP104, CEP44, CERS2, CERS4, CES2, CFAP20, CFAP20DC, CFAP298, CFAP36, CFAP68, CHCHD1, CHCHD10, CHCHD5, CHFR, CHLSN, CHMP1A, CHMP2A, CHMP7, CHPT1, CHST3, CIAO2A, CIAO2B, CIMAP1B, CIMAP3, CINP, CISD1, CISD2, CIZ1, CKS2, CLDN1, CLDN2, CLEC18B, CLIC4, CLPB, CLPP, CLSTN3, CLTB, CLTRN, CLUH, CMC2, CNN3, CNOT2, CNOT9, COA1, COA4, COA6, COA7, COBL, COL4A2, COMMD1, COMMD10, COMMD3, COMMD4, COMMD8, COPS7A, COPS9, COQ10A, COQ6, COQ9, COTL1, COX14, COX19, COX5A, COX5B, COX7A2L, COX7C, COXFA4, CPM, CPPED1, CRB3, CREB5, CRTC2, CRYAB, CRYL1, CSNK2B, CTDSP1, CTNNBIP1, CTSF, CTU1, CTXN1, CUEDC2, CUL3, CUL5, CXCL14, CYC1, CYCS, CYP4V2, CZIB, DAB2, DAPK3, DAXX, DBI, DCAKD, DCDC2, DCTN1, DCTPP1, DDC, DDRGK1, DDT, DENND6B, DERL2, DHFR, DHRS11, DHRS3, DHRS7, DHTKD1, DHX29, DHX9, DIAPH3, DIP2C, DLD, DLST, DMAC1, DNAI4, DNAJB11, DNAJB4, DNAJC1, DNAJC12, DNAJC15, DNAL1, DOK4, DOT1L, DPAGT1, DPEP3, DPH5, DPP9, DRG1, DUS1L, DUSP11, DUSP23, DUT, DYNC2I2, DYNLRB2, DYNLT1, DYNLT2B, DYRK1B, EBPL, ECHDC3, ECHS1, ECI1, EDF1, EEA1, EEF1E1, EEF2, EFHD1, EI24, EIF1AX, EIF2AK2, EIF2B2, EIF2B3, EIF2S1, EIF2S3, EIF3B, EIF3D, EIF3G, EIF3H, EIF3I, EIF4B, EIF4ENIF1, EIF5B, EIF6, ELOF1, EMC6, ENAH, ENOPH1, ENOSF1, ENPP1, ENPP3, ENTPD4, ENTPD5, EPB41L3, EPCAM, EPDR1, ERI3, ETFB, EVA1A, EXOC3L4, EXOSC5, EXTL2, EYA3, F12, FADD, FADS3, FAH, FAIM, FAM110C, FAM114A1, FAM174A, FAM174C, FAM177A1, FAM219B, FAM229B, FAM50A, FAM89B, FASTKD4, FAU, FBXL12, FBXL5, FBXO28, FBXO42, FBXW9, FCF1, FDFT1, FDPS, FERMT2, FEZ2, FGD5, FGFR3, FHIP2B, FHL1, FIBP, FIS1, FKBP1A, FLYWCH1, FOXO1, FPGT, FRAS1, FTCD, FUZ, FXR2, FXYD2, FZD1, GAB2, GADD45A, GADD45GIP1, GAL, GAL3ST1, GALK1, GALNT11, GALNT14, GALNT9, GAPDH, GAR1, GATC, GCSH, GDA, GEMIN2, GEMIN6, GEMIN7, GET1, GGCT, GGT1, GIPC2, GLB1L2, GLDC, GLG1, GLIS2, GLRX2, GLYATL1, GNAI3, GNL1, GNL3, GNPNAT1, GNPTG, GOLGA5, GOLPH3L, GORASP2, GOSR1, GOT1, GPALPP1, GPD1, GPRC5C, GRAMD1C, GRHPR, GRIPAP1, GRPEL1, GRSF1, GRWD1, GSPT1, GSTA1, GSTO1, GSTZ1, GTF2I, GUCY1B1, H2BC5, HACD3, HADHB, HAGH, HAO2, HCCS, HDAC3, HDDC2, HDHD3, HGD, HGS, HIGD1A, HIGD2A, HINT1, HINT2, HKDC1, HMGCL, HMGN3, HNRNPDL, HOMER3, HOOK1, HOXC10, HPS4, HRAS, HSBP1L1, HSD11B1L, HSD17B10, HSD17B8, HSD3B7, HSDL2, HSPB2, HSPE1, HTATSF1, HTRA2, HYI, IARS1, IDH2, IDH3G, IFI27L2, IFRD2, IFT22, IFT43, IFT88, IGFBP4, IGFBP6, IGFBP7, IK, IKZF5, IL17RB, IL32, IL6ST, ILF2, IMMT, IMP4, IMPA2, IMPDH2, INSR, INTS14, INTS7, IP6K2, IRF3, ISOC2, ITFG1, ITGA3, ITGB1BP1, ITM2B, ITPKC, IYD, JAGN1, JAK2, JAZF1, JMJD1C, JMJD4, JPT2, JTB, KANK1, KANSL3, KATNAL1, KCNMB4, KCTD3, KDELR1, KDELR2, KDM1A, KGD4, KHDRBS1, KHK, KHNYN, KIAA1671, KIF22, KIF3C, KIF5B, KIFAP3, KL, KLF13, KLF6, KLF9, KLHL13, KPNA2, KRIT1, L3MBTL4, LAMA5, LAMB2, LAMC1, LAMP2, LAMTOR1, LAMTOR3, LANCL2, LAPTM4A, LARP4, LDAH, LDLRAP1, LEPROT, LGALS3BP, LGMN, LLPH, LMBRD1, LMF1, LMNA, LONP1, LOXL4, LPIN3, LRRC19, LRRC40, LRRC47, LRRC8D, LRRFIP2, LSG1, LSM10, LSM2, LSM3, LSM4, LSM5, LSM7, LXN, LYRM1, LYRM4, LYRM9, LZTFL1, LZTS3, MACO1, MAD2L1, MAD2L1BP, MADD, MAF1, MAGEF1, MAGI2, MAGOH, MANF, MAOB, MAP2K2, MAP2K4, MAP3K13, MAP4K3, MAPK1IP1L, MARF1, MARK4, MCAM, MCCC1, MCRIP2, MCU, MDC1, MDH1, MDH2, MDK, MED14, MED30, MED31, MED8, METRN, METTL15, METTL9, MEX3C, MFN2, MGAT4B, MGST2, MIA2, MICAL3, MICOS10, MINPP1, MIOX, MITF, MIX23, MLST8, MLXIPL, MME, MOAP1, MOB4, MOK, MORF4L2, MORN2, MOSPD1, MPC2, MPPE1, MPST, MRPL1, MRPL11, MRPL12, MRPL13, MRPL14, MRPL15, MRPL16, MRPL19, MRPL20, MRPL22, MRPL23, MRPL24, MRPL27, MRPL32, MRPL34, MRPL35, MRPL36, MRPL37, MRPL4, MRPL40, MRPL42, MRPL43, MRPL46, MRPL47, MRPL48, MRPL51, MRPS11, MRPS12, MRPS15, MRPS18B, MRPS18C, MRPS2, MRPS23, MRPS25, MRPS28, MRPS33, MRPS34, MRPS35, MRPS7, MRPS9, MRRF, MRS2, MRTO4, MSRB1, MTCH1, MTCH2, MTDH, MTERF3, MTFR1, MTMR2, MTPAP, MTRR, MTSS2, MTX1, MUL1, MVK, MXI1, MYDGF, MYG1, MYO15B, MZT1, MZT2A, NAA10, NAA20, NACA, NADK2, NAE1, NAF1, NAPA, NAPG, NAPSA, NAT8, NAXE, NBL1, NBR1, NCKAP5, NDUFA11, NDUFA12, NDUFA6, NDUFA7, NDUFA8, NDUFA9, NDUFAB1, NDUFAF2, NDUFB10, NDUFB2, NDUFB3, NDUFB7, NDUFB8, NDUFB9, NDUFC1, NDUFS2, NDUFS5, NDUFS6, NDUFS7, NDUFS8, NDUFV2, NECAB3, NECTIN2, NEDD8, NEDD9, NELFB, NELFE, NEU1, NEXN, NFIL3, NFS1, NHERF1, NHERF2, NHP2, NHSL1, NIF3L1, NIFK, NIP7, NIPAL3, NIT2, NKAP, NKTR, NLN, NMB, NME1, NME3, NME4, NME5, NMRAL1, NNMT, NOC3L, NOC4L, NOL3, NOL9, NONO, NOP53, NPHP1, NPLOC4, NPM1, NPR3, NR1H4, NRAS, NRBF2, NREP, NRP1, NRSN2, NSD2, NSUN3, NT5C, NTAN1, NUDC, NUDCD1, NUDT12, NUDT19, NUDT2, NUDT21, NUP155, OASL, OCEL1, OCIAD2, OGDHL, ORC4, OSGEP, OSTC, OSTF1, OXSM, OXSR1, OXTR, P2RX4, PA2G4, PAFAH1B2, PAFAH1B3, PAH, PAICS, PAIP2B, PAK1, PAK1IP1, PALLD, PALS1, PAM, PARD6A, PARK7, PARP12, PAX8, PBDC1, PC, PCBD1, PCCB, PCK1, PCK2, PCLAF, PCP4, PCYOX1, PCYT2, PDCD10, PDGFB, PDHA1, PDHB, PDLIM1, PDLIM2, PDS5B, PDSS2, PDZD11, PDZK1, PEF1, PES1, PEX5, PFDN1, PFDN2, PGAP4, PHACTR4, PHAF1, PHB1, PHB2, PHC2, PHF10, PHYHIPL, PI4KB, PICALM, PICK1, PIGH, PIGP, PIGR, PIN1, PIP4K2C, PJA2, PKDCC, PLA1A, PLA2G12A, PLAAT4, PLEKHA1, PLEKHA5, PLEKHA6, PLEKHF1, PLEKHF2, PLEKHJ1, PLEKHM2, PLGRKT, PLP2, PLPP1, PLTP, PLXDC2, PLXNB1, PMM1, PMPCB, PNKP, PNPLA4, PNPLA6, POLD2, POLDIP2, POLR2C, POLR2E, POLR2F, POLR2I, POLR2K, POLR3D, POLR3K, POP5, PPA1, PPARG, PPAT, PPCDC, PPCS, PPDPF, PPIA, PPM1G, PPP1CA, PPP1R14B, PPP1R1A, PPP1R26, PPP1R37, PPP2R3A, PPP2R5B, PRDX1, PRDX2, PRDX3, PRELID1, PRKAA1, PRKRA, PRNP, PROC, PROS1, PRPF18, PRPF31, PRPSAP1, PRR13, PRR5, PRR7, PSAT1, PSMA2, PSMA3, PSMA4, PSMA5, PSMA7, PSMB1, PSMB2, PSMB3, PSMB4, PSMB5, PSMB6, PSMB7, PSMB8, PSMB9, PSMC3, PSMC3IP, PSMC4, PSMC5, PSMC6, PSMD11, PSMD4, PSMD6, PSMD8, PSMD9, PSME1, PSMG1, PSMG2, PSPC1, PTDSS1, PTGES2, PTH2R, PTN, PTOV1, PTPMT1, PTPN11, PTPRD, PTPRF, PTPRG, PTPRM, PTS, PTTG1, PUF60, PXDC1, PYGL, QDPR, QTRT1, RAB11FIP3, RAB1B, RAB28, RAB29, RAB34, RAB3GAP2, RAB9A, RAC3, RAD1, RAD21, RAD23A, RAD23B, RAD51C, RAE1, RAF1, RAN, RANBP1, RANGAP1, RARA, RARRES2, RBBP5, RBFA, RBM10, RBM22, RBM42, RBP4, RBP5, RBPMS, RCAN1, RCE1, RCN1, REEP6, RENBP, REPS1, RETSAT, RFK, RFX2, RFXANK, RGN, RHBDD2, RHOB, RHOBTB1, RHOF, RHOU, RMDN1, RMND1, RNASEH1, RNF115, RNF14, RNF2, RNF220, RNF40, RNGTT, RORA, RPA1, RPA2, RPAP2, RPF2, RPL10, RPL10A, RPL11, RPL13, RPL14, RPL15, RPL18, RPL18A, RPL19, RPL21, RPL23A, RPL24, RPL26L1, RPL27, RPL29, RPL3, RPL6, RPL7, RPL7A, RPL8, RPS10, RPS13, RPS16, RPS18, RPS19BP1, RPS2, RPS23, RPS25, RPS27A, RPS3, RPS3A, RPS4X, RPS4Y1, RPS5, RPS6, RPS7, RPSA, RRAS, RRP15, RRP7A, RSF1, RSRC1, RSRC2, RTRAF, RUFY1, RUSC2, RWDD1, S100A1, S100A10, SAMD5, SAYSD1, SCD5, SCOC, SCP2, SDHA, SDHAF3, SDHB, SDHC, SDSL, SEC11C, SEC13, SEC22B, SEC24D, SELENOF, SELENOP, SELENOT, SEM1, SERINC1, SERINC2, SERP2, SERPINA6, SERPINE2, SERPINF2, SETD6, SEZ6L2, SF3B1, SF3B6, SFXN1, SGCB, SGPL1, SH3BGRL, SH3GL1, SHARPIN, SHKBP1, SIGIRR, SLC10A2, SLC13A1, SLC13A3, SLC16A2, SLC16A4, SLC17A1, SLC1A1, SLC20A2, SLC22A11, SLC22A17, SLC22A2, SLC22A6, SLC22A8, SLC25A11, SLC25A16, SLC25A3, SLC25A30, SLC25A39, SLC25A42, SLC25A43, SLC25A46, SLC25A5, SLC27A2, SLC27A5, SLC28A1, SLC2A11, SLC2A2, SLC2A9, SLC30A2, SLC31A2, SLC35A2, SLC35E3, SLC35F2, SLC35F5, SLC35F6, SLC37A3, SLC37A4, SLC39A14, SLC3A1, SLC41A2, SLC4A4, SLC50A1, SLC52A2, SLC5A6, SLC60A2, SLC6A13, SLC6A20, SLC6A8, SLC7A7, SLF1, SLIRP, SLX9, SMAP1, SMARCB1, SMARCD1, SMDT1, SMIM1, SMIM13, SMIM20, SMIM30, SMPDL3B, SMS, SNRNP25, SNRPA1, SNRPB, SNRPB2, SNRPC, SNRPD1, SNRPD3, SNRPE, SNRPN, SNTA1, SNTB2, SNX16, SNX17, SNX3, SNX4, SNX6, SOD1, SOD3, SP3, SPA17, SPAG16, SPAG7, SPARC, SPATA13, SPCS2, SPNS1, SPOUT1, SPP1, SPRYD7, SPTLC3, SPX, SRD5A1, SRD5A3, SRM, SRP72, SRPRB, SRSF3, SRSF9, SSB, SSBP1, SSNA1, SSR2, SSR4, SSX2IP, ST14, ST3GAL5, STAM, STARD3NL, STAT1, STK33, STOM, STOML2, STX16, STX3, STX7, SUCLA2, SUCLG1, SUCLG2, SULT1C2, SUMO1, SUMO2, SUMO3, SURF1, SVBP, SYNCRIP, SYNE1, SYNJ2, SYNJ2BP, SYPL1, SYT13, SYTL3, TAF10, TAF11, TAF12, TAF13, TAF15, TAF4B, TAF9, TAP2, TARDBP, TATDN2, TBC1D13, TBC1D4, TBCB, TCTN1, TEX264, TEX30, TFAM, TFPI, TGIF2, THNSL2, THOC7, THTPA, THY1, TIMM22, TIMM29, TIMM50, TIMM8B, TIMP1, TINAGL1, TLN1, TLN2, TLR3, TM4SF18, TMA7, TMED2, TMED5, TMEM106C, TMEM126A, TMEM127, TMEM134, TMEM139, TMEM141, TMEM147, TMEM14B, TMEM160, TMEM176A, TMEM176B, TMEM184C, TMEM185B, TMEM208, TMEM209, TMEM223, TMEM237, TMEM238, TMEM242, TMEM243, TMEM248, TMEM254, TMEM259, TMEM263, TMEM41B, TMEM51, TMEM53, TMT1B, TMUB1, TMX1, TNC, TNFRSF12A, TNFRSF19, TNFRSF1A, TNFSF10, TOMM20, TOMM22, TOMM70, TOP1, TPD52L2, TPGS1, TPM1, TPP2, TPT1, TRAK2, TRAM1, TRAM2, TRAPPC2L, TRIM23, TRIM33, TRIM44, TRIM47, TRIP6, TRMT10C, TRMT112, TRMT5, TRMT61A, TRNAU1AP, TSG101, TSLIG3B, TSPYL1, TST, TUBA1A, TUBA4B, TUBB, TUBB2A, TUBG1, TUFT1, TXN, TXNDC17, TXNL1, TYMS, UBAP1L, UBE2E2, UBE2L3, UBE2M, UBE2N, UBE2W, UBE2Z, UBL5, UBXN11, UBXN6, UCHL3, UCKL1, UGCG, UGT2A3, UNC5CL, UPK1B, UQCC2, UQCC3, UQCC5, UQCR10, UQCRB, UQCRC2, UQCRFS1, UQCRH, UQCRQ, URM1, USE1, USO1, USP10, USP2, USP28, USP6NL, UTP4, UXT, VAMP3, VANGL1, VARS1, VBP1, VCAM1, VCP, VDAC1, VDAC2, VDAC3, VIL1, VIM, VMA22, VPS25, VPS28, VRK1, WBP1L, WDR46, WDR55, WDR73, WDR83OS, WHR1, WWC1, XKR8, XPA, XRCC5, XYLT2, YBEY, YES1, YIF1A, YIPF5, YPEL5, YTHDF3, ZBED1, ZBTB20, ZBTB40, ZC2HC1C, ZC3H15, ZDHHC16, ZDHHC9, ZFTA, ZMYM2, ZNF177, ZNF205, ZNF24, ZNF394, ZNF407, ZNF414, ZNF593, ZNF8, ZNF814, ZNF85, ZNG1E, ZSCAN9, ZW10
